Source: Rummagene, which extracts columns of genes from supplementary tables. Genes are given as human symbols even where the study used another organism, and not in the table's order.

Genes (22): ATOX1, ATP7A, ATP7B, CCS, CDKN2A, COX11, COX17, CP, DLAT, DLD, FDX1, GLS, LIAS, LIPT1, LOX, MTF1, PDHA1, PDHB, SLC25A3, SLC31A1, SLC31A2, SOD1
Column: ijms-25-11462.nxml-Table_1-Gene

Paper: PMC11546650
